Paper: PMC11189468
Source: Rummagene, which extracts columns of genes from supplementary tables. Genes are given as human symbols even where the study used another organism, and not in the table's order.

Column: 43856_2024_542_MOESM2_ESM.pdf-3-TPST1
Genes (5): CHN1, CRISPLD2, DEFA3, IL1R2, YWHAH

Column: 43856_2024_542_MOESM2_ESM.pdf-44-DEFA3
Genes (12): STRADB, ADRB2, TPST1, KLC3, FCRL5, CPVL, IL10RA, CX3CR1, GNG2, ZKSCAN1, PKM, TTC9C

Column: 43856_2024_542_MOESM2_ESM.pdf-44-DEFA3_1
Genes (11): PKM, CPVL, ZKSCAN1, CX3CR1, TPST1, TTC9C, FCRL5, ADRB2, GNG2, STRADB, KLC3

Column: 43856_2024_542_MOESM2_ESM.pdf-45-genes_Control
Genes (14): IL10RA, TPST1, CPT1A, ZKSCAN1, GNG2, PKM, ADRB2, DEFA3, TTC9C, FLT3, CCR3, CST3, KLC3, PLIN2

Column: 43856_2024_542_MOESM2_ESM.pdf-45-genes
Genes (14): ADRB2, TTC9C, CST3, CPT1A, PKM, CCR3, STRADB, IL10RA, FLT3, TPST1, PLIN2, DEFA3, KLC3, ZKSCAN1

Column: 43856_2024_542_MOESM4_ESM.xlsx-sig_pval_391_genes-gene_name
Genes (390): GAB2, DUT, PDXK, NMI, BATF, CUL1, PCSK7, IAH1, UBE2R2, RAD23B, MICU2, RTN3, PSMB10, IRF8, FADD, AKT1, PDCD4, BLVRA, SYNE1, WDR7, CD177, FAM107B, PIK3CB, HIGD2A, SYNE2, IFIT1, TSC22D3, HSPA1B, IVNS1ABP, SEL1L, AGO2, KBTBD7, PGM1, CD74, RBPJ, STOM, RTN4, NPC2, CX3CR1, SLC25A3, RPL28, PCMT1, ISG20, OLFM4, GAS7, TP53INP1, SOS2, CD96, CDK5RAP3, GIMAP8, CASP8, IQGAP2, MFN2, MAN1A1, BCL6, ARL4C, SPTSSA, CHMP7, APP, MMRN1, FARS2, EMB, ADAM9, PGD, BCL2A1, SWT1, KLHL8, PAG1, TBX21, TNPO3, GFOD2, TPST1, DYRK2, S100A12, ZAP70, CKAP4, GPR65, GIMAP4, TRIM4, CST3, GPR160, NOL7, RABGEF1, CD28, NFE2L3, FGL2, SAMSN1, FKBP5, TNFRSF14, UNC93B1, CD27, IFIT2, SNX17, MAPK14, SH2D1A, CSGALNACT2, CDK14, IL1R2, HVCN1, PDE4B, MAPKAPK2, DAPP1, GRK6, CD3D, CORO1B, MEGF9, FYN, TP53BP2, HIF1A, TC2N, UGCG, CD4, FAM13B, MRC2, SAMD9, HSPA1A, CNOT8, LDHA, E2F3, SNX11, BCL11B, LIPA, SGPP1, IFI35, RAP1B, FOS, RAC1, PHC2, RPAP3, UBR5, PSME1, VNN1, CD300LB, SLC37A3, CCL5, NLRC3, ITGA4, STAT2, CSGALNACT1, CPEB4, APMAP, ETS2, MAN2A2, MMP9, S1PR1, CIRBP, MTMR3, IL18R1, GPBP1L1, CARD6, RLF, WDR26, MEX3C, TIMP1, CMTR1, HERC4, DUS1L, RALGAPA2, JUN, NUP210, BSDC1, ZNF317, PLIN2, CHN2, STK26, MYADM, AKIRIN2, CBR1, BPI, CD58, SIPA1L2, THBS1, DEFA3, APOL3, PADI4, PAFAH1B2, S100A9, ATXN7L3, PFKFB2, NUMB, TRIP12, SMARCD3, CRISPLD2, CLEC4E, GIMAP2, ERGIC2, SIRT7, FBXW2, MPO, EXOSC4, RASSF2, RRAGD, SCO2, KLF9, ITPKC, ALOX5AP, B4GALT5, RILPL2, WAC, TSPAN14, FGFBP2, SAP30, ELF2, PPP1R2, MAPKAP1, IL10RA, CTBP2, CAMKK2, MED13L, S100A8, ATRAID, IL7R, RCOR1, SLC9D1, NR1D2, RNF13, IRS2, HK3, DDIT4, YWHAH, UBE2G1, H1-10, CTSD, RC3H1, CD63, EVL, FLT3, CPT1A, NXPE3, MYO1G, RAB8A, NDUFC1, PCNX1, TMEM165, OLAH, DRAM1, CR1, GNG2, TMEM273, B3GNT2, VHL, ZYG11B, CLK4, UBE2L6, CRTAP, HIPK1, DNAJC3, TAP1, MXRA7, CCDC167, ETF1, HERC6, KCNE1, TMED8, SNX27, MX2, TSPAN2, CD300E, ATP6V1C1, OPLAH, MARK3, HMGB2, ADORA2A, MTF1, SLC39A8, NFE2, CPD, TPST2, ZNF292, ITGB3, TMEM50A, PLAAT4, ITGAM, GNAQ, SUCLG2, SLC36A1, CD24, LTF, NDUFV1, APAF1, DNMT1, CCR3, TAX1BP3, STAT1, B4GALT1, C1orf174, SWAP70, C3AR1, ATXN1, AKTIP, SLFN5, PYGB, RIGI, SECTM1, RAB1A, SPTLC2, NQO2, GAPDH, GIMAP6, CNOT6, PSMA6, TNFAIP8, CRISP3, FCRL5, TCN1, EBLN2, KLF12, GSTK1, ADD3, TLR7, PLEKHO1, ITK, ROCK1, ATP5MJ, UBAP1, PRPF19, FOLR3, RPL10, EXT2, DEFA4, USP3, MBOAT1, MDFIC, BIN1, DOK2, EP300, SLC38A2, KRAS, ARL15, NAAA, CLASP1, STX6, TBC1D14, FNIP1, GIMAP1, CA4, WTAP, MSMO1, GADD45A, SLC2A3, GSR, NLRC4, LIMS1, PNO1, TRAPPC5, SRGN, STAU2, JDP2, SETD2, LYSMD2, APLP2, TRAK2, DNAJB6, PKM, BMX, SRPK1, AGTRAP, GZMM, BLOC1S1, CPVL, SLCO4C1, KAT7, SCPEP1, KLHL24, MDM2, CD55, SMAP2, CTNNB1, RSBN1L, FGD4, PXK, METTL9, SBNO1, MEF2C, TMEM35B, GYG1, RANBP9, ASPH, OGDH, SAMHD1, POLR2J, NFKBIA, KMT5B, ADGRE1, S100P, RAB31, INTS6, MPEG1, ADRB2, ARHGAP24

Column: 43856_2024_542_MOESM4_ESM.xlsx-mrmr_50_genes-gene_name
Genes (50): THBS1, DNAJB6, SYNE2, CX3CR1, YWHAH, SBNO1, PKM, SLC25A3, GIMAP8, MPO, SCO2, DDIT4, RCOR1, RANBP9, CST3, UBE2G1, DRAM1, CPT1A, STX6, SWAP70, MAPKAP1, DUT, CD4, HSPA1A, PLIN2, ADRB2, TPST1, FCRL5, CCR3, CSGALNACT1, AKT1, TAX1BP3, UBR5, KAT7, FLT3, SAP30, RPAP3, DEFA3, TRIM4, OLAH, IAH1, SPTSSA, GNG2, HVCN1, TMEM35B, CDK5RAP3, CD24, GIMAP4, GSTK1, TMEM273

Column: 43856_2024_542_MOESM4_ESM.xlsx-model_8_genes-gene_name
Genes (8): FLT3, CPT1A, CCR3, CX3CR1, GNG2, FCRL5, PLIN2, CST3

Column: 43856_2024_542_MOESM4_ESM.xlsx-model_tda_13_genes-gene_name
Genes (13): STRADB, ZKSCAN1, CPVL, IL10RA, GNG2, DEFA3, PKM, CX3CR1, TPST1, TTC9C, KLC3, FCRL5, ADRB2

Column: 43856_2024_542_MOESM4_ESM.xlsx-d28mortality_sig_genes-gene_name
Genes (427): PYROXD1, SMAP2, FLT3, SIRT7, ICAM2, SKIC3, HSPA9, MDFIC, LTF, CCT6A, PXK, PHC2, CD2AP, BOLA2, RRAGD, IRS2, MX2, NOL11, NLRC3, ARL4C, SMARCA5, RILPL2, MED13L, LRBA, IDH3B, ASPH, SRPK1, UBR5, MARK2, CDK14, MSMO1, TMEM243, TC2N, LRRFIP1, SNRNP40, TIPRL, CTBP2, PEBP1, SLC37A3, USP3, CDA, EIF3D, TNFRSF10A, HSD17B10, YWHAH, UBE2G2, SNRPB, PSME1, PDCD6, AP1S2, GLUD1, SAP30, ELF2, POLR2M, CCDC88C, EIF3G, RSBN1L, SLC9D1, TMEM203, SLC25A36, TRAT1, HMGB2, PAG1, LIPA, MAPKAP1, SNX27, PDCD4, PRKCH, IL27RA, SLC36A1, FYN, LEF1, BCLAF1, TPST1, ITGA6, RAB8A, MEGF9, CD28, MEX3C, WAC, RIGI, SCIMP, AGO2, GIMAP8, GIMAP4, RAB7A, CPD, OLAH, KDM3B, EXOC2, NR1D2, PSMA5, CHMP7, CMTR1, SCO2, PRPF6, ATP6AP1, B4GALT5, SETD2, PI4K2B, IRF8, LCK, PRPF19, CA4, PRF1, SLC25A38, SIPA1L2, NQO2, RAC1, RUVBL1, TMSB10, GZMA, CAMKK2, MEF2C, IL10RA, CCR3, DDX23, MAN2A2, NAAA, SAMHD1, CD300E, AKTIP, UBE2R2, GZMH, KLF9, IVNS1ABP, DYRK2, BST2, TMEM165, FGL2, RAB31, CD177, ARF6, ELP2, HNRNPF, RPL22, ABCE1, OLFM4, FUBP1, FADD, AGTRAP, GPR65, ITM2A, FARS2, NUMB, GOPC, SAMM50, IQGAP2, BLVRA, C1orf174, PYGB, CRISPLD2, MYO1G, CD3D, GNG2, NCBP1, NIP7, RPL10A, B3GNT2, RTCB, CD4, MFN2, BPI, CUL1, PCSK7, CST3, UBE2G1, SH2D1A, LAP3, MTREX, CRISP3, ZBTB33, SOS2, SAR1A, NUDC, MYADM, GZMM, TCN1, MMP9, TOMM22, FCRL5, HVCN1, STARD7, STAT2, CLASP1, CCDC167, CNDP2, IFI35, GIMAP6, DHX30, ATP11A, PSMB10, EVL, FBXW2, WDR7, RFFL, XRCC6, NDUFV1, SGPP1, ADPRS, PPP1R2, GYG1, MAPRE2, NFKBIA, MAP3K7CL, CD96, JDP2, PAFAH1B2, DRAM1, STOM, MGAT4B, PKM, TLR7, CBR1, DUSP1, CCND3, TMEM35B, TBX21, CKAP4, ARL15, EXT2, USP5, CSGALNACT2, CLEC4E, SIK3, IAH1, CTNNBL1, UNC93B1, CCR4, MGAT2, ARHGAP24, PIK3CB, DNLZ, IL18R1, ITPKC, PARP1, CIB1, ATRAID, GSTK1, ANGEL2, TRAPPC5, C12orf76, CORO1B, GIMAP1, RHOH, IFIT1, APOL6, SUCLG2, TMED8, CEP19, GAS7, RTN3, SULT1B1, SET, BCL11B, MAPKAPK2, DOK2, TSPAN2, CTDSPL2, DEFA4, VNN1, TNFAIP8, MRPL20, CTSD, PLIN2, IFIT2, S100P, SLFN5, EIF3A, DNMT1, MDM2, FKBP5, WDR43, IL1R2, P2RY10, SBNO1, KCNE1, ARRDC3, C3AR1, SYNE2, ATP8B2, NMI, GPBP1L1, OPLAH, ERGIC2, NCBP2, WWP1, PRKACB, CD3G, CPT1A, RNASE2, TENT5A, MRC2, GZMK, E2F3, CDK5RAP3, GPR160, CD86, EVI2B, KLF7, CSGALNACT1, SYNE1, TOMM20, PWP1, ADORA2A, VMA21, VPS13C, NDUFB2, ITGA4, CD24, ITK, CCT7, PLAAT4, BMX, TSC22D3, TP53INP1, CX3CR1, PURA, GSTP1, ITGAM, GAB2, TIMP2, EMB, SMARCD3, MRFAP1L1, TUBA4A, PCNX1, ZNF101, MTMR3, APOL3, SRPK2, MANBA, STX6, ATXN1, CIRBP, SRSF7, TNFRSF14, RALGAPA2, ABT1, B4GALT1, LARS1, CBL, TOMM70, CMTR2, PADI4, SRPRB, DDX50, PGM1, CPVL, BIN1, CYBRD1, SAMD9, PCGF5, ZRANB2, SNX17, DNAJC7, PFKFB2, MAN1A1, PGD, KLF12, LEPROTL1, GNAQ, CWF19L2, LYSMD2, YARS2, TP53BP2, ARMC1, PFKP, CSTF2T, PLEKHO1, AKIRIN2, DEFA3, NOP10, RPAP3, STYX, ZAP70, MTF1, CHN2, SFPQ, CTSS, PDE4B, RCC2, MPO, IL7R, CCR7, MATR3, ALOX5AP, MKLN1, LDHB, RAB29, TAP1, MBOAT1, STAT1, GNLY, TRAK2, GTF2H1, THBS1, GRK6, CLK4, UBAP1, OGDH, EP300, SAMSN1, MAPK14, HERC6, TRIM4, GADD45A, RCOR1, CCL5, LIN7C, RTN4, HIPK1, ZFAND3, DOCK10, S1PR1, BCL6, TSPAN14, WDR26, KLHL8, ETS2, RPL10, NPTN, RANBP9, CAMK4, KMT5B, FGFBP2, FOS

Column: 43856_2024_542_MOESM5_ESM.xlsx-reyes2020-gene_symbol; 43856_2024_542_MOESM5_ESM.xlsx-cazalis2014-gene_symbol; 43856_2024_542_MOESM5_ESM.xlsx-davenport2016-gene_symbol; 43856_2024_542_MOESM5_ESM.xlsx-tsalik2014-gene_symbol
Genes (17): TPST1, CX3CR1, CCR3, ADRB2, FCRL5, IL10RA, GNG2, FLT3, ZKSCAN1, CPVL, CPT1A, CST3, TTC9C, PKM, KLC3, STRADB, PLIN2
